Paper: PMC6562793
Source: Rummagene, which extracts columns of genes from supplementary tables. Genes are given as human symbols even where the study used another organism, and not in the table's order.

Column: genes-10-00364.nxml--Gene_SNP
Genes (5): ASAH1, ERCC1, ERCC2, SLC22A2, TEAD1
